Source: Rummagene, which extracts columns of genes from supplementary tables. Genes are given as human symbols even where the study used another organism, and not in the table's order.

Genes (24): TLR3, TLR4, TLR8, TLR1, IL13, CNR1, NGF, IL18, VEGFA, TLR10, CSF1, GDNF, TLR2, BDNF, IL10, IL4, TLR5, IL1RN, CNR2, ACTB, TLR9, TLR7, TLR6, IL6
Column: v1.xml-Table_1-Gene

Paper: PMC6172150
